Paper: PMC5364069
Source: Rummagene, which extracts columns of genes from supplementary tables. Genes are given as human symbols even where the study used another organism, and not in the table's order.

Column: v1.xml-Table_3-Gene
Genes (22): AOX1, ATP10B, BANK1, BCL2L14, BLM, CHD8, CSMD1, CYYR1, DIPK1C, GALNT16, GLDC, MEAK7, NDRG4, PEX13, RNF144A, SCG3, SMIM12, SYNPO2, SYT16, TMEM143, TMEM51, USP8
